Paper: PMC12460174
Gene lists read by software from the paper's tables and supplementary files (Rummagene). Names were converted to human gene symbols, whatever the organism studied; row order is not kept.

Column: 41586_2025_9399_MOESM1_ESM.pdf-1-COL9A1_LSAMPDLK1CPE
Genes (45): ADGRF5 ANGPT1 AURKB CALN1 CCR7 CD86 CDH19 CDK1 CHRNA1 COL1A1 COL1A2 COMP DSC2 DSC3 FABP7 FNDC1 FOXD3 FSTL5 GALNT13 GUCY1A1 HEMGN HPGD IGF1 KYNU LAMA1 MATN1 MATN3 MCOLN2 MKI67 PDZRN4 PLVAP RGS5 RGS7 RTN4 RUNX2 SFRP2 SMOC1 SNORC SRRM4 SULT1E1 TNMD VIM ZIC1 ZMAT4 ZNF804B

Column: 41586_2025_9399_MOESM1_ESM.pdf-1-Unnamed_0
Genes (39): ADAMTSL1 ANKH ARPP21 BMP2 CCL3 CENPF COL1A1 COL6A6 COL9A1 COL9A2 CXCL12 CXCL8 CYTL1 DCLK1 DIAPH3 EPHA7 ERG FGF14 FSTL5 GLIS3 H1-1 IL1B KCNMA1 KLHL41 MATN1 MGAT4C MKI67 NR4A3 NTNG1 NTRK2 PAX7 PDLIM3 PLCB1 SFRP2 SOX6 SYN2 THRB TOP2A VGLL3

Column: 41586_2025_9399_MOESM1_ESM.pdf-2-MATN1
Genes (44): ACTC1 AKAP6 CALCR CAV1 CDH12 COBL COL11A1 COL11A2 COL2A1 COL9A2 COL9A3 CXCL8 CYTL1 DACH1 DCN DIAPH3 EEF1A1 EEF1G FLT1 FSTL5 HBM HMGB2 IGFBP6 IGFBP7 IL1B JUND KCNQ5 KLHL41 MARCKS MEGF10 MFAP5 MKI67 NTN4 NUSAP1 PCDH7 PEG10 PRKG1 SFRP2 SLC35F1 SMC4 THBS4 TNC VGLL3 XKR4
